Source: Rummagene, which extracts columns of genes from supplementary tables. Genes are given as human symbols even where the study used another organism, and not in the table's order.

Genes (6): KRT14, KRT15, KRT16, KRT17, KRT23, KRT9
Column: pgag348_supplementary_data.pdf-4-Parameter; pgag348_supplementary_data.pdf-5-Parameter

Paper: PMC13696960
